Paper: PMC6255903 (part 2 of 2)
Source: Rummagene, which extracts columns of genes from supplementary tables. Genes are given as human symbols even where the study used another organism, and not in the table's order.

Column: 41598_2018_35587_MOESM4_ESM.xlsx-UMR_P0-Gene_Symbol
Caption: in mouse inner ear development, and hearing impairment or deafness (Fig. 2c,d; Supplementary Table **S3**)  Supplementary Table S3
Genes (1870): AAAS AACS AARD ABAT ABCC8 ABCD2 ABCE1 ABCG4 ACAT2 ACE ACKR1 ACKR3 ACOT1 ACOT4 ACOT7 ACOXL ACP4 ACP5 ACP6 ACSS2 ACTL6A ACTL6B ACTR10 ACTR5 ADAM19 ADAMTS4 ADAMTS7 ADARB1 ADAT1 ADAT3 ADCK5 ADCYAP1R1 ADD2 ADGRA1 ADGRB1 ADGRL3 ADIPOR1 ADORA2A ADRA2B AEN AFF3 AGBL2 AGPAT1 AGT AIF1 AIF1L AIFM3 AJAP1 AK2 AK5 AKAP13 AKAP3 AKR1A1 ALAS2 ALDH1A2 ALDH1L1 ALDH3A1 ALDH7A1 ALDH8A1 ALG8 ALKBH2 ALMS1 ALS2CL ALX1 AMD1 AMHR2 AMMECR1L AMOTL2 ANAPC4 ANK1 ANK2 ANKLE2 ANKMY1 ANKRD33B ANKRD45 ANKRD49 ANKRD53 ANO4 ANP32B ANP32E ANTXR1 AP1M1 AP1S1 AP1S3 APC2 APLP1 APOF AQP3 AQP7 AQP9 AQR AREG ARF1 ARF6 ARG2 ARGLU1 ARHGAP11A ARHGAP19 ARHGAP28 ARHGAP33 ARHGEF19 ARHGEF40 ARID2 ARID5B ARL15 ARL2BP ARL3 ARL8A ARMC6 ARMC7 ARMCX4 ARNT ARNT2 ARPP21 ARSA ART4 ART5 ARX ASAP3 ASCL1 ASF1B ASH2L ASPHD2 ATAD2 ATF1 ATG9A ATL1 ATP13A2 ATP1B2 ATP23 ATP2B2 ATP2B3 ATP5MC1 ATP6V0D1 ATP6V1B1 ATP6V1F ATP8B3 ATP9A ATPSCKMT ATXN1 ATXN2L AURKB B3GAT1 B4GALNT2 B9D1 BAIAP2 BARD1 BARHL1 BARHL2 BARX2 BASP1 BATF3 BAX BCL11A BCL2L12 BCL2L13 BCL6 BEAN1 BEGAIN BEX1 BEX3 BEX4 BHLHE22 BLCAP BLOC1S1 BLVRB BMP7 BMPR2 BNIP1 BOC BRAF BRD3 BRSK1 BRSK2 BSCL2 BTBD16 BTBD3 BUB1 C1QL1 C1QL4 C7 CA1 CA2 CA3 CA4 CABP1 CABP7 CACNA1A CACNA1C CACNA1G CACNG7 CACYBP CADM1 CADM2 CADM3 CALCOCO2 CALM2 CALM3 CALN1 CALY CAMK2B CAMK2N1 CAMK2N2 CANX CAP2 CASKIN1 CATSPER3 CBR1 CBX1 CBX2 CBX5 CBX8 CCDC106 CCDC120 CCDC136 CCDC149 CCDC15 CCDC154 CCDC159 CCDC34 CCDC43 CCDC77 CCDC8 CCDC85A CCDC85C CCDC88A CCDC92 CCHCR1 CCL17 CCL22 CCNA1 CCNA2 CCNB1 CCNC CCND1 CCNE1 CCNE2 CCT2 CCT3 CD247 CD300LF CD34 CD46 CD9 CDA CDC14B CDC25B CDC25C CDC42EP4 CDC6 CDCA4 CDCA7 CDCA8 CDCP1 CDH13 CDH2 CDH22 CDH3 CDH7 CDH8 CDK2 CDK20 CDK5R2 CDKN1B CDKN1C CDKN2A CDKN2AIP CDKN2B CDON CDS1 CDX1 CDX2 CELA3B CELF4 CELF5 CENPA CENPH CENPI CENPK CENPN CENPP CENPQ CEP250 CEP41 CEP55 CEP72 CEP76 CERCAM CERKL CFAP36 CFAP52 CFI CGN CHAF1A CHAF1B CHD5 CHEK1 CHIC2 CHL1 CHPF CHRNA4 CHRNB2 CHTF8 CIAO2A CIAPIN1 CIMAP1B CINP CKLF CLCF1 CLCN2 CLCN6 CLDN6 CLDND2 CLIC4 CLIC6 CLIP3 CLIP4 CLMN CLP1 CLPP CLTC CLU CMTM1 CNMD CNNM1 CNP CNPY1 CNTD1 CNTFR CNTNAP2 COBL COL12A1 COL14A1 COL18A1 COL1A2 COL26A1 COL2A1 COL6A2 COL9A3 COMP COPE CORIN COX16 COX6A1 COX6B2 COX8A COX8C CPA6 CPNE5 CPT1B CPT1C CPXM1 CRABP1 CRADD CRAT CREB3L3 CREB5 CRHR1 CRIPTO CRLF1 CRMP1 CRTAC1 CRYBG2 CSNK1G2 CSRNP3 CTNNA2 CTNNA3 CTSS CXCL16 CXCR1 CXCR2 CXCR4 CXXC4 CYGB CYP11A1 CYRIA DAPK2 DARS2 DCAF15 DCAF4 DCAKD DCHS1 DCUN1D4 DCXR DDC DDT DDX25 DDX39B DEK DENND10 DGAT1 DHDH DHH DHRS13 DHX37 DHX40 DHX58 DIO3 DIRAS1 DIS3L DISP3 DKC1 DKKL1 DLG4 DLGAP3 DLK1 DLL3 DLX1 DLX6 DMC1 DMRT1 DMRT3 DMRTA1 DMRTC2 DNAAF19 DNAJB13 DNAJB14 DNAJB4 DNAJC19 DNAJC2 DNAJC22 DNAJC6 DNAJC7 DNAJC9 DNALI1 DND1 DOT1L DPEP3 DPP10 DPP6 DPY19L2 DPYSL4 DPYSL5 DRC2 DRC3 DRC8 DSCAML1 DSE DTYMK DUSP1 DUSP12 DUSP15 DUSP2 DUSP3 DYNC1I1 DYNC1LI1 DYNC2LI1 DYRK2 DYRK3 DYRK4 DZIP3 E2F3 EBF1 EBF3 ECD ECE2 ECEL1 ECHDC1 ECHDC3 EDN2 EEF1A2 EEF1B2 EFHD1 EFNA1 EFNB2 EFNB3 EFS EFTUD2 EGF EGFL7 EGR1 EGR4 EID3 EIF1AX EIF2A EIF2AK1 EIF3D EIF3K EIF4EBP1 EIF4G2 ELAVL2 ELFN2 ELMO2 ELN ELOF1 ELOVL2 ELOVL3 EMB EML1 EMP1 EMX2 EN1 EN2 ENG ENHO ENO2 ENPP2 ENTREP2 EPCAM EPHA2 EPHA4 EPHA7 EPHA8 EPHB1 EPHB2 EPHX4 EPN2 EPOR ERMAP ERN1 ESAM ESPL1 ESPN ESRP1 ETF1 ETNPPL EVC EXOSC2 EXOSC9 EZH2 F2 FAM131A FAM131B FAM131C FAM135B FAM167A FAM181A FAM181B FAM43A FAM89A FANCD2 FANCG FAT1 FBL FBLN2 FBXL2 FBXO15 FBXO2 FBXO24 FBXO39 FBXO41 FBXO43 FBXO44 FBXO46 FBXO7 FCGR2B FCHO2 FDPS FEM1B FEZF1 FEZF2 FGA FGB FGF12 FGF3 FGF4 FGF5 FGFR1 FGG FHL3 FIGNL1 FKBPL FLACC1 FLI1 FLRT2 FLYWCH1 FNIP2 FOXA1 FOXA2 FOXB1 FOXC2 FOXG1 FOXP2 FRAT1 FRK FRMD5 FRY FXYD6 FZD2 FZD5 FZD6 FZD7 FZD9 FZR1 G2E3 G3BP2 GABBR1 GABRB3 GAD1 GADD45A GADD45G GALNT3 GALT GARIN1B GARIN5A GARIN5B GATA1 GATA2 GATA3 GATA4 GATAD1 GATM GBX2 GCH1 GCLM GCNT1 GDA GDF10 GDF11 GFI1B GGNBP2 GGT6 GINS1 GIT2 GJA1 GJC1 GJC2 GLB1L GLI2 GLI3 GLO1 GLRX2 GLT1D1 GLT6D1 GMFG GMPS GNAI1 GNB1 GNB5 GNG11 GNG7 GOLM2 GPC6 GPM6B GPR132 GPR162 GPR37L1 GPRIN1 GRAP2 GREM1 GRHL1 GRIA1 GRID1 GRIK3 GRIK4 GRIK5 GRIN1 GRIN2D GRIP1 GRIP2 GRM2 GRM4 GSR GSS GSTA4 GSTT1 GSTT2 GSX1 GULP1 H1-1 H1-2 H1-3 H1-4 H1-5 H2AB1 H2AC11 H2AC13 H2AC15 H2AC20 H2AC21 H2AC4 H2AC6 H2AC7 H2AC8 H2AJ H2AX H2BC11 H2BC12 H2BC13 H2BC14 H2BC15 H2BC3 H2BC9 H3-3A H3C1 H3C10 H3C11 H3C2 H3C3 H3C4 H3C6 H3C7 H3C8 H4C1 H4C11 H4C12 H4C16 H4C2 H4C3 H4C4 H4C6 H4C9 HACL2 HAND1 HAND2 HAPLN2 HARBI1 HARS1 HAT1 HAUS4 HAUS7 HBEGF HCFC2 HCN3 HDAC1 HELLS HELQ HEMGN HEPACAM HES5 HEYL HGD HHEX HIF3A HILPDA HIRIP3 HKDC1 HLX HMBS HMGA2 HMGXB4 HMOX2 HNF1B HNF4A HNRNPA1 HNRNPD HNRNPH2 HOMER3 HOMEZ HOOK2 HOXA10 HOXA11 HOXA3 HOXA4 HOXA5 HOXA6 HOXA7 HOXA9 HOXB2 HOXB3 HOXB4 HOXB5 HOXB6 HOXB7 HOXB8 HOXB9 HOXC10 HOXC6 HOXC8 HOXC9 HOXD10 HOXD11 HOXD3 HOXD4 HOXD8 HOXD9 HPCA HPCAL4 HPSE HRC HS3ST4 HSD17B1 HSD17B14 HSF4 HSP90AB1 HSPA14 HSPA1L HSPA2 HSPB9 HSPD1 HTR1B HUNK HYDIN HYLS1 HYOU1 ICA1L ID4 IER2 IER3IP1 IFNGR1 IFT27 IFT81 IGDCC3 IGF2BP1 IGF2BP3 IGFBP2 IGFBP7 IGLON5 IGSF11 IGSF21 IGSF9B IKZF1 IL12RB2 IL17RD IL27RA ILDR2 IMPDH1 INA ING5 INHA INO80B INPP5F INSIG1 INSL3 INSM1 INTS10 IQGAP1 IQSEC3 IRF5 IRX1 IRX4 IRX5 ISG20L2 ISLR ITGA4 ITGAL ITGB1BP1 IZUMO2 JAK1 JAML JAZF1 JPH3 KARS1 KCNC3 KCND1 KCND2 KCNE5 KCNH3 KCNIP1 KCNJ11 KCNJ13 KCNJ3 KCNJ6 KCNK1 KCNK10 KCNK12 KCNK3 KCNMB4 KCNQ2 KCNRG KCTD1 KCTD14 KCTD15 KCTD7 KDM5C KDM6A KHDRBS2 KIF15 KIF18B KIF23 KIF27 KIF9 KIRREL1 KIZ KLF15 KLF16 KLHDC2 KLHL1 KLHL12 KLHL15 KLHL23 KLHL28 KNDC1 KNG1 KNL1 KNTC1 KPNA3 KRI1 KRT14 KRT19 KRT7 L3MBTL4 LAMC3 LANCL3 LARP1B LARP7 LARS1 LCA5L LCAT LDLRAP1 LEF1 LEFTY1 LEFTY2 LGALS3 LGI1 LGI2 LGR5 LGR6 LHB LHPP LHX1 LHX2 LHX5 LIFR LIMD2 LIN28B LIN7A LIPE LMBR1 LMBR1L LMO1 LMO2 LMTK1 LMX1B LONRF3 LPCAT1 LPCAT4 LPL LRFN3 LRP12 LRR1 LRRC10B LRRC2 LRRC34 LRRC46 LRRC49 LRRC4B LRRC57 LRRCC1 LRRN1 LRRN3 LRWD1 LSAMP LSM12 LSM2 LST1 LTA LTB LUC7L3 LY6H LY86 LYAR LYPD4 LYRM4 MAB21L1 MACROH2A1 MACROH2A2 MAD2L2 MAFG MAFK MAGEE1 MAGEL2 MAN2B2 MAP2K2 MAP3K10 MAP3K8 MAP4K1 MAPK15 MAPK1IP1L MAPK4 MAPK8IP2 MAPT MARCKSL1 MARCO MBD3 MBD4 MBP MCAM MCC MCM4 MCM6 MCM7 MCM8 MCPH1 MDC1 MDGA1 MED18 MED21 MEGF11 MEIG1 MEIS1 MEIS2 MEOX1 MESP1 MEST MET METAP2 METTL13 MEX3A MEX3B MEX3D MFAP2 MFAP4 MFAP5 MFNG MGST3 MICALL2 MIEF1 MIER1 MIS18BP1 MKI67 MKRN3 MLC1 MLLT10 MLLT3 MMP2 MMP25 MMS22L MORN1 MORN3 MOV10 MOV10L1 MPI MPP2 MPP3 MPPED1 MPZL2 MRE11 MREG MRFAP1 MROH7 MRPL1 MRPL15 MRPL18 MRPL22 MRPL44 MRPL45 MRPL51 MRPS18B MRPS27 MRPS6 MSI1 MSRB3 MSX1 MTCH1 MTERF1 MTF1 MTF2 MTFR1 MUC1 MVK MXRA7 MYL11 MYLK3 MYO10 MYO1E MYO7B MYT1L N4BP2L1 NACC1 NACC2 NAGS NAV2 NCAPD2 NCS1 NDN NDP NDUFS6 NECAB2 NECTIN1 NECTIN2 NECTIN3 NEFL NEFM NES NET1 NEUROD1 NEUROG2 NFATC2IP NFATC4 NFE2 NFIB NFKBIE NFKBIL1 NFYB NGFR NHLH2 NHLRC4 NIFK NINL NIP7 NIPSNAP2 NIT1 NKD1 NKX2-5 NLE1 NME4 NME5 NMNAT3 NNAT NOL4 NOLC1 NOP16 NOP2 NOS1 NOTCH3 NOTCH4 NOTUM NOVA2 NOXO1 NPDC1 NPHP1 NPM1 NPM3 NPTX1 NR2F1 NR2F2 NR5A1 NR5A2 NRG1 NRG3 NRGN NRIP3 NRN1 NRN1L NRSN2 NRXN2 NSL1 NSUN4 NSUN7 NT5C NTN1 NUCKS1 NUDT14 NUDT18 NUDT3 NUDT4 NUFIP2 NUP107 NUP160 NUP35 NUP43 NUP93 NUP98 NUS1 NVL NYNRIN OBSL1 OCIAD2 OCLN ODAD3 ODF2 OLFM2 OLFML3 ONECUT1 ONECUT2 ORMDL1 OSBP2 OSBPL7 OSGIN1 OSR1 OSR2 OSTC OTP OTUB1 OTUB2 OTUD4 OTX2 P2RX2 PA2G4 PACSIN1 PAFAH1B3 PAK3 PALM2AKAP2 PALMD PAOX PAPOLB PAPOLG PARD6A PARVG PAWR PAX2 PAX3 PAX5 PAX6 PAX7 PAX8 PBX1 PBX4 PCBP4 PCCA PCDH10 PCDH20 PCDH8 PCDH9 PCDHGA11 PCDHGA6 PCDHGA7 PCDHGB2 PCDHGB6 PCDHGB7 PCDHGC3 PCDHGC4 PCNX2 PCOLCE2 PCSK1N PCYT1B PCYT2 PDAP1 PDCD11 PDE10A PDIA2 PDIA4 PDK2 PDP1 PDPN PDRG1 PDXK PDZRN3 PEBP1 PECAM1 PEMT PER3 PEX11A PEX7 PFAS PFDN2 PFKM PGK1 PGR PHACTR3 PHB1 PHF19 PHLDA1 PHOSPHO2 PIAS4 PIF1 PIGK PIGQ PIM2 PIN1 PIP4P2 PIPOX PITX2 PJA1 PKDCC PKHD1L1 PKLR PKMYT1 PKNOX2 PLA2G6 PLBD2 PLCD1 PLCG2 PLCH2 PLEK2 PLEKHA1 PLEKHG2 PLEKHN1 PLEKHO1 PLK1 PLLP PLPP4 PLS1 PLTP PLXND1 PMF1 PMS1 PNMA1 PNMA8A PNPO POFUT2 POLA1 POLD1 POLE2 POLH POLR2F POLR3G POMT2 POP4 POP7 POU2F2 POU3F1 POU3F2 POU3F3 POU3F4 POU4F1 POU5F1 PPARGC1A PPIE PPM1G PPM1J PPP1CC PPP1R11 PPP1R13L PPP1R14A PPP1R14B PPP1R1B PPP1R26 PPP1R35 PPP1R9B PPP2CA PPP2R2C PPWD1 PQBP1 PRAF2 PRC1 PRCC PRDM14 PRDM16 PRDM8 PRICKLE1 PRKACA PRKAR1B PRKCI PRMT1 PRMT2 PRMT3 PRMT8 PROC PROCA1 PROK2 PRPF31 PRPH PRPS1L1 PRR15L PRR18 PRR22 PRRC2C PRRX2 PRSS21 PRSS50 PRTG PRX PSAP PSMA2 PSMB2 PSMB7 PSMC3IP PSME4 PSMG3 PSMG4 PSPN PTEN PTGES PTGES3 PTGFRN PTPN4 PTPN7 PTPRN PTPRS PTPRZ1 PTRH1 PYCR2 PYGO1 QPCT QRICH2 QSOX2 R3HDML RAB12 RAB26 RAB2B RAB37 RAB8B RABGEF1 RAD17 RAD51 RAD51AP1 RAD51C RADIL RALGDS RALY RAN RANBP9 RANGRF RAP1GAP RASD1 RASEF RASGEF1A RASGRP3 RASGRP4 RASL10B RBFOX1 RBFOX3 RBM25 RBM27 RBM38 RBM47 RBM8A RBMS1 RBMXL1 RBP4 RBPMS2 RCC1 RCOR2 RDH11 RELN RFC4 RFX2 RGMA RGS16 RGS20 RGS22 RHAG RHCG RHD RHEBL1 RHOA RHOBTB3 RHOC RHOJ RHOU RHOV RHPN1 RIC3 RICTOR RIMBP2 RIMKLB RIPK3 RIT1 RNASEH2A RNF11 RNF112 RNF125 RNF126 RNF208 RNFT2 RO60 ROBO1 ROBO3 ROR2 RPA2 RPF2 RPL10A RPL14 RPL27A RPL28 RPL3 RPL39 RPL41 RPLP1 RPP25 RPRML RPS11 RPS18 RPS19 RPS3 RPS9 RPSA RPUSD2 RRM1 RSPH6A RSPH9 RSPO1 RSPO3 RTL6 RTN1 RUNX1 RUNX1T1 RUNX2 RUVBL2 RYBP SAAL1 SACK1E SAFB SALL1 SALL2 SALL4 SAMD14 SAP30 SAT1 SATB1 SAXO4 SCAMP5 SCGN SCN2B SCN4B SCN5A SCUBE1 SDC2 SDHB SDSL SEC14L1 SEC24D SELENBP1 SEMA4B SEMA5B SEMA7A SERBP1 SERF2 SERTAD2 SERTAD3 SERTAD4 SESN2 SESTD1 SETBP1 SEZ6 SEZ6L SF3B4 SFMBT2 SGCA SGMS2 SGO2 SGPP2 SGSM1 SGTA SH2D3C SHANK1 SHANK2 SHANK3 SHBG SHC3 SHISA2 SHROOM3 SIAH2 SIGMAR1 SIM2 SIT1 SIVA1 SIX3 SKAP2 SKIL SLAIN1 SLC10A5 SLC12A2 SLC12A5 SLC13A3 SLC13A5 SLC16A5 SLC17A7 SLC22A15 SLC22A17 SLC25A21 SLC25A30 SLC25A35 SLC25A38 SLC25A4 SLC26A4 SLC29A2 SLC29A4 SLC2A1 SLC2A3 SLC30A3 SLC35E3 SLC35E4 SLC35F2 SLC38A2 SLC38A5 SLC39A4 SLC47A1 SLC4A3 SLC5A3 SLC6A11 SLC6A9 SLC75A1 SLC7A14 SLC7A2 SLC7A3 SLC8A1 SLC8A2 SLC9A5 SLIT1 SLITRK1 SLITRK2 SLPI SMAD9 SMARCA2 SMARCC1 SMARCE1 SMC2 SMC4 SMTNL2 SMYD5 SNAI2 SNCB SNED1 SNIP1 SNPH SNRNP25 SNRNP70 SNRPD2 SNX22 SOCS4 SOCS7 SOX1 SOX11 SOX12 SOX13 SOX17 SOX2 SOX21 SOX3 SOX6 SOX8 SP2 SP5 SP8 SPACA4 SPAG1 SPAG5 SPATA17 SPATA7 SPATA9 SPEG SPESP1 SPIC SPIRE1 SPN SPOCK2 SPRED3 SPRN SPRY2 SPSB4 SRPK2 SRRD SRRM3 SRSF2 SST ST8SIA3 ST8SIA4 STAR STARD3NL STAT4 STAU2 STEAP2 STIL STING1 STK33 STMN2 STMN3 STOX1 STX2 SUFU SUGP2 SULF1 SULT4A1 SUN2 SUV39H2 SVBP SVEP1 SVIP SYCE2 SYF2 SYNGR4 SYNPO SYNPO2 SYP SYT11 SYT13 SYT3 SYT7 SYTL1 TAF12 TAF13 TAF1B TAF7 TAFA4 TBC1D12 TBC1D20 TBPL1 TBX15 TBX18 TBX20 TBX4 TBX5 TBXT TCEAL8 TCF3 TCFL5 TCHP TDRD1 TDRD5 TEAD1 TEAD2 TEAD3 TEKT2 TENT5C TEX14 TFAM TFF2 TFRC TGFB2 TGIF1 TGIF2 THAP1 THBS3 THOC6 THOP1 THPO THSD7A TIMCC TIMELESS TIMM50 TINAGL1 TLE1 TLK1 TLL1 TLX3 TM7SF3 TMCC1 TMEFF1 TMEFF2 TMEM101 TMEM119 TMEM132D TMEM145 TMEM150A TMEM151B TMEM163 TMEM179 TMEM190 TMEM198 TMEM231 TMEM25 TMEM270 TMEM38B TMEM40 TMEM60 TMEM63C TMEM97 TMIE TMOD2 TMOD3 TMPRSS2 TMPRSS4 TMX4 TNF TNFRSF12A TNFRSF13B TNFRSF19 TNRC6B TNS1 TOGARAM1 TOMM34 TONSL TOP1 TOPBP1 TPH1 TPM1 TPPP3 TPRN TPTE TRAIP TRAPPC4 TREH TRH TRIB3 TRIM10 TRIM16 TRIM2 TRIM24 TRIM27 TRIM59 TRIM62 TRIM66 TRIM71 TROAP TSC22D3 TSEN34 TSN TSPAN11 TSPAN17 TSPAN3 TSSK6 TTC16 TTC24 TTC4 TTLL5 TTLL6 TTLL7 TUB TUBB2A TUBB2B TUBB4A TUBD1 TWIST1 TXLNG TXNRD1 TYK2 TYMP TYMS U2AF2 UBAC1 UBC UBE2C UBE2J1 UBE2S UBE2Z UBL7 UBR5 UBTD2 UBTF UBXN10 UBXN11 UBXN6 UGGT2 UHRF1 UMPS UNC119 UNC5A UNC5C UNG USP13 USP28 USP44 UTF1 UTP14A UTP15 VANGL2 VAT1L VAX1 VGF VPS45 VSIG8 VSTM2L WBP1 WBP11 WDR12 WDR26 WDR31 WDR54 WDR55 WDR62 WFIKKN2 WNT3 WNT7B WNT8B WNT9A WT1 WTAP XK XKR6 XKR7 XPOT XRCC5 YARS1 YARS2 YBX2 YIF1B YPEL4 YWHAE YWHAG YWHAH YWHAQ ZAN ZBTB11 ZBTB3 ZBTB7A ZC3H14 ZC3HC1 ZCCHC14 ZCCHC3 ZCCHC8 ZCWPW1 ZDBF2 ZDHHC11 ZDHHC5 ZFHX4 ZFP41 ZFP57 ZFR ZFYVE28 ZG16 ZIC1 ZIC2 ZIC3 ZIC4 ZIC5 ZKSCAN5 ZMAT2 ZMAT4 ZMYND10 ZNF205 ZNF35 ZNG1A ZP3 ZSCAN10 ZSCAN2 ZSWIM1 ZSWIM3

Column: 41598_2018_35587_MOESM4_ESM.xlsx-UMR_P22-Gene_Symbol
Caption: in mouse inner ear development, and hearing impairment or deafness (Fig. 2c,d; Supplementary Table **S3**)  Supplementary Table S3
Genes (1864): AACS AARD ABAT ABCC8 ABCC9 ABCE1 ABCG4 ACADVL ACAT2 ACE ACKR1 ACOT1 ACOT4 ACOT7 ACOXL ACP4 ACP5 ACP6 ACSS2 ACTL6A ACTL6B ACTR10 ACTR5 ADAM11 ADAMTS4 ADAMTS7 ADAT1 ADAT3 ADCK5 ADCYAP1R1 ADD2 ADGRA1 ADGRB1 ADGRL3 ADIPOR1 ADORA2A ADRA2B AEN AGBL2 AGPAT1 AGRP AGT AIF1 AIFM3 AJAP1 AK2 AKAP12 AKAP13 AKAP3 AKNA AKR1A1 ALAS2 ALDH1A2 ALDH1B1 ALDH3A1 ALDH7A1 ALDH8A1 ALG8 ALKBH2 ALMS1 ALS2CL ALX1 AMD1 AMMECR1L ANAPC4 ANK1 ANK2 ANKLE2 ANKMY1 ANKRD45 ANKRD49 ANKRD53 ANO4 ANP32A ANP32B ANP32E ANPEP ANTXR1 AP1M1 AP1S1 AP1S3 APAF1 APC2 APLP1 APOA1 APOA4 APOA5 APOC3 APOF APTX AQP3 AQP7 AQP9 AQR AREG ARF1 ARF6 ARG2 ARGLU1 ARHGAP11A ARHGAP19 ARHGAP24 ARHGAP28 ARHGAP33 ARHGEF40 ARHGEF9 ARID2 ARID5B ARL2BP ARL3 ARMC6 ARMC7 ARMCX2 ARMCX3 ARMCX4 ARMCX6 ARNT ARNT2 ARPP21 ARSA ART4 ARX ASCL1 ASF1B ASGR1 ASGR2 ASH2L ASPM ASTN2 ATAD2 ATF1 ATG14 ATG9A ATL1 ATP23 ATP2B2 ATP5MC1 ATP6V0C ATP6V1B1 ATP6V1F ATP8B3 ATP9A ATPSCKMT ATXN2L AURKB B3GAT1 B4GALNT2 BARD1 BARHL1 BARHL2 BARX2 BASP1 BATF3 BAX BCAS2 BCAT1 BCL11A BCL2L12 BCL2L13 BCL6 BEAN1 BEGAIN BEX1 BEX2 BEX3 BEX4 BHLHE22 BLOC1S1 BLVRB BMP7 BMPR2 BNIP1 BRAF BRD3 BRSK1 BRSK2 BSCL2 BST1 BTBD16 BTBD3 BUB1 C1QL1 C1QL4 C7 CA4 CABP1 CABP7 CACNA1A CACNA1C CACNG7 CADM1 CADM2 CADM3 CADM4 CALB2 CALCOCO2 CALM3 CALN1 CALY CAMK2B CAMK2N1 CAMK2N2 CANX CAP2 CARMIL2 CASKIN1 CASP3 CASZ1 CATSPER3 CBFB CBLB CBX1 CBX5 CBX6 CCDC106 CCDC120 CCDC136 CCDC15 CCDC154 CCDC159 CCDC160 CCDC34 CCDC77 CCDC8 CCDC85C CCDC88A CCHCR1 CCL17 CCL22 CCNA1 CCNA2 CCNB1 CCNC CCND1 CCNE1 CCNE2 CCT2 CCT3 CD200 CD247 CD300LF CD320 CD34 CD38 CD40 CD44 CD46 CD53 CDC14B CDC25B CDC42EP4 CDC42EP5 CDC6 CDCA7 CDCA8 CDCP1 CDH1 CDH13 CDH2 CDH22 CDH3 CDH4 CDH7 CDH8 CDK2 CDK20 CDK5R2 CDKN1B CDKN2A CDKN2B CDON CDS1 CDX2 CELA3B CELF4 CELF5 CENPA CENPF CENPH CENPI CENPK CENPN CENPP CENPU CEP250 CEP55 CEP72 CEP76 CERCAM CFAP36 CFAP52 CFB CFI CGN CHAC2 CHAF1A CHAF1B CHD5 CHEK1 CHIC2 CHL1 CHMP4C CHPF CHRNA4 CHSY1 CHTF8 CIAO2A CIAPIN1 CIMAP1B CINP CKLF CKS2 CLCN2 CLCN6 CLDN6 CLDN7 CLDND2 CLIC4 CLINT1 CLIP3 CLIP4 CLMN CLP1 CLPP CLSPN CLSTN1 CLTC CLU CMTM1 CNIH2 CNNM1 CNP CNPY1 CNTD1 CNTFR CNTNAP2 COBL COL12A1 COL14A1 COL18A1 COL1A1 COL1A2 COL9A3 COMP COPE CORIN COX16 COX6A1 COX6B2 COX8C CPNE5 CPT1B CPT1C CPXM1 CRABP1 CRADD CRAT CREB3L3 CREB5 CRHR1 CRIPTO CRLF1 CRMP1 CRTAC1 CSDC2 CSNK1G2 CSRNP3 CTCF CTNNA2 CTNNA3 CTNNBIP1 CTNND2 CTSS CXCL16 CXCR1 CXCR2 CXCR4 CXXC4 CYGB CYRIA DACT3 DAGLB DAPK2 DARS2 DCAF4 DCAKD DCHS1 DCTD DCUN1D4 DDX25 DDX39B DDX43 DEDD DEK DENND10 DENND2C DEPTOR DGAT1 DGKG DHDH DHH DHX37 DHX40 DHX58 DIO3 DIRAS1 DIS3L DISP3 DKC1 DKKL1 DLEC1 DLG4 DLGAP2 DLGAP3 DLGAP5 DLK1 DLL3 DLX1 DLX6 DMC1 DMRT1 DMRTA1 DMRTC2 DNAAF19 DNAH6 DNAJB13 DNAJB14 DNAJB4 DNAJB5 DNAJC19 DNAJC2 DNAJC22 DNAJC6 DNAJC7 DNAJC9 DNALI1 DND1 DOT1L DPCD DPEP3 DPP10 DPP4 DPP6 DPY19L2 DPYSL4 DRC3 DRC8 DSCAM DSCAML1 DSE DTYMK DUSP1 DUSP12 DUSP15 DUSP2 DUSP3 DYNC1I1 DYNC1LI1 DYNC2LI1 DYRK3 DYRK4 DZIP3 E2F3 EBF3 ECD ECE2 ECHDC1 ECHDC3 EEF1A2 EFHD1 EFNA1 EFNB2 EFNB3 EFS EFTUD2 EGF EGFL7 EGR1 EGR4 EHD2 EID3 EIF1AX EIF2A EIF2AK1 EIF3D EIF3E EIF3K EIF4EBP1 EIF4G2 ELAVL2 ELFN2 ELMO2 ELN ELOF1 ELOVL2 EMB EML1 EMP1 EMX2 EN1 EN2 ENG ENHO ENO2 ENPP2 ENTREP2 EPDR1 EPHA7 EPHA8 EPHB1 EPHB2 EPHX4 EPOR ERMAP ERN1 ESAM ESPN ESRP1 ETF1 ETNPPL EVC EXOSC2 EXOSC9 EZH2 F11R F13B F2 FAM110A FAM117A FAM131A FAM135B FAM167A FAM181A FAM181B FAM199X FAM43A FAM89A FANCD2 FANCG FAT1 FBL FBLN7 FBXL2 FBXO15 FBXO2 FBXO24 FBXO39 FBXO41 FBXO43 FBXO44 FBXO46 FBXO7 FCGR2B FCHO2 FDPS FEM1B FEZF1 FEZF2 FGA FGB FGF3 FGF4 FGF5 FGFR1 FGG FHL3 FIGNL1 FKBPL FLACC1 FLYWCH1 FNIP2 FOXA1 FOXA2 FOXB1 FOXC2 FOXG1 FOXP2 FRAT1 FRRS1 FRY FXYD6 FZD5 FZD6 FZD7 FZD9 FZR1 G2E3 G3BP2 GABRB3 GAD1 GALNT3 GALT GARIN1B GARIN5A GARIN5B GATA1 GATA2 GATA3 GATA4 GATAD1 GATM GBX2 GCAT GCG GCH1 GCLM GCNT1 GDA GDAP1L1 GDF10 GDF11 GDI1 GET3 GFI1 GFI1B GGNBP2 GINS1 GIT2 GJA1 GJC1 GJC2 GLB1L GLCCI1 GLI2 GLI3 GLO1 GLRX2 GLT1D1 GLT6D1 GMPS GNAI1 GNB1 GNB5 GNG11 GNG7 GOLGA7B GPAM GPC2 GPC4 GPC6 GPM6B GPR162 GPR75 GPRASP2 GPRIN1 GPX8 GRB14 GREM1 GRHL1 GRID1 GRIK3 GRIK5 GRIN1 GRIN2D GRIP1 GRIP2 GRM2 GRM7 GSG1L GSR GSS GSTA4 GSX1 GTSE1 GULP1 H1-1 H1-2 H1-3 H1-4 H1-5 H2AB1 H2AC11 H2AC13 H2AC15 H2AC20 H2AC21 H2AC4 H2AC6 H2AC7 H2AC8 H2AJ H2AX H2BC11 H2BC12 H2BC13 H2BC14 H2BC15 H2BC3 H2BC9 H3C1 H3C10 H3C11 H3C2 H3C3 H3C4 H3C6 H3C7 H3C8 H4C1 H4C11 H4C12 H4C16 H4C2 H4C3 H4C4 H4C6 H4C9 HACL2 HAND1 HAND2 HAPLN2 HARBI1 HARS1 HAT1 HAUS4 HAUS7 HBEGF HCFC2 HCN3 HDAC1 HELLS HELQ HEMGN HEPACAM HES5 HEYL HGD HILPDA HIRIP3 HKDC1 HMBS HMGXB4 HMOX2 HNF1B HNRNPA1 HNRNPD HNRNPH2 HOMER3 HOMEZ HOOK2 HORMAD1 HOXA10 HOXA11 HOXA3 HOXA4 HOXA5 HOXA6 HOXA7 HOXA9 HOXB2 HOXB3 HOXB4 HOXB5 HOXB6 HOXB7 HOXB8 HOXB9 HOXC10 HOXC6 HOXC8 HOXC9 HOXD10 HOXD11 HOXD3 HOXD4 HOXD8 HOXD9 HPCA HPCAL4 HPSE HRC HS3ST4 HSD17B10 HSD17B14 HSF4 HSP90AB1 HSPA14 HSPA1A HSPA1B HSPA1L HSPA2 HSPB9 HSPD1 HTR1B HUNK HYDIN HYLS1 HYOU1 ICA1L ID4 IER2 IER3IP1 IFNGR1 IFT27 IFT81 IGF2BP1 IGF2BP3 IGFBP2 IGFBP7 IGFBPL1 IGLON5 IGSF11 IGSF21 IGSF9B IHO1 IKBIP IKZF1 IKZF3 IL12RB2 IL15RA IL17RD ILDR2 IMPDH1 INA ING5 INHA INSIG1 INSL3 INSM1 INTS10 INTS6L IQGAP1 IQSEC3 IRAG2 IRAK4 IRF5 IRGQ IRX4 IRX5 ISG20L2 ITGA4 ITGA7 ITGAL ITGB1BP1 IZUMO2 JAK1 JAZF1 JPH2 JPH3 JUNB KARS1 KATNAL2 KCNAB2 KCNC3 KCND1 KCND2 KCNH3 KCNH6 KCNIP1 KCNJ11 KCNJ13 KCNJ3 KCNJ6 KCNK1 KCNK10 KCNK12 KCNK3 KCNMB4 KCNQ2 KCNV1 KCTD1 KCTD14 KCTD15 KCTD7 KDM5C KDM6A KHDRBS2 KIF15 KIF18B KIF23 KIF27 KIFC1 KIZ KLC2 KLF15 KLF16 KLF6 KLHDC2 KLHDC3 KLHL1 KLHL12 KLHL15 KLHL23 KLHL28 KNDC1 KNG1 KNL1 KNTC1 KPNA3 KRT14 KRT19 KRT7 L3MBTL4 LAMC3 LANCL3 LARP1B LARP7 LARS1 LCA5L LCAT LDHD LEF1 LEFTY1 LEFTY2 LENG9 LGALS3 LGI1 LGR5 LHB LHPP LHX1 LHX2 LHX5 LIFR LIMD2 LIN28B LIPE LMBR1 LMBR1L LMO1 LMO2 LMX1B LONRF3 LPCAT1 LPCAT4 LPL LRATD2 LRFN3 LRIG3 LRP12 LRR1 LRRC10B LRRC2 LRRC34 LRRC46 LRRC4B LRRC57 LRRCC1 LRRN1 LRRN3 LRWD1 LSAMP LSM12 LSM2 LST1 LTA LTB LY6H LY86 LYAR LYPD4 LYRM4 LYSMD2 MAB21L1 MACROH2A1 MAD2L2 MAGEE1 MAGEL2 MAN2B2 MAP2K2 MAP3K10 MAP3K3 MAP3K8 MAP4K1 MAPK15 MAPK1IP1L MAPK4 MAPK8IP2 MAPT MARCKSL1 MARCO MBD3 MBD4 MBLAC1 MBNL1 MBOAT2 MBP MCAM MCC MCM4 MCM6 MCM7 MCM8 MCPH1 MCRIP2 MDC1 MDFI MDGA1 MEA1 MED18 MED21 MEGF11 MEIG1 MEIS2 MEOX1 MESP1 MET METAP2 METTL13 MEX3A MEX3B MEX3D MFAP4 MFAP5 MFNG MGAT4A MGST1 MICALL2 MICU3 MIEF1 MIER1 MIS18BP1 MKI67 MKRN3 MLC1 MLLT10 MLLT3 MMP25 MMS22L MMUT MORN1 MORN3 MOV10L1 MPI MPP2 MPP3 MPPED1 MPZL2 MRE11 MREG MRFAP1 MROH7 MRPL1 MRPL15 MRPL18 MRPL22 MRPL44 MRPL45 MRPL51 MRPS18B MRPS27 MSI1 MSRB3 MSX1 MTCH1 MTERF1 MTF1 MTF2 MTFR1 MUC1 MVK MXRA7 MYADM MYCL MYH14 MYL11 MYO10 MYO1E MYO6 MYO7B MYT1L N4BP2L1 NACC1 NACC2 NAGS NAV2 NCAPD2 NCS1 NDN NDP NDUFAF3 NDUFS6 NECAB2 NECTIN2 NECTIN3 NECTIN4 NEFL NEFM NES NET1 NEU1 NEUROD1 NEUROG2 NFATC2IP NFATC4 NFE2 NFKBIE NFKBIL1 NFYB NGFR NHLH2 NIFK NINL NIP7 NIPSNAP2 NIT1 NKX2-5 NLE1 NLRP12 NME4 NME5 NMNAT3 NOL4 NOLC1 NOP16 NOP2 NOS1 NOTCH3 NOVA2 NOXO1 NPDC1 NPHP1 NPM1 NPM3 NPTX2 NR2F1 NR2F2 NR5A1 NR5A2 NR6A1 NRG1 NRG3 NRG4 NRGN NRIP3 NRN1 NRN1L NRSN2 NRXN2 NSL1 NSUN4 NT5C NTN1 NTNG2 NUCKS1 NUDT14 NUDT18 NUDT3 NUDT4 NUFIP2 NUP107 NUP160 NUP35 NUP43 NUP93 NUP98 NUS1 NUSAP1 NVL NXPH4 NYNRIN OBSL1 OCIAD2 OCLN ODAD3 ODF2 OGA OIP5 OLFM2 ONECUT1 ONECUT2 ORC5 ORMDL1 OSBP2 OSBPL7 OSGIN1 OSTC OTP OTUB2 OTUD4 OTUD7B OTX2 OVOL2 P2RX2 PA2G4 PACSIN1 PAFAH1B3 PALM2AKAP2 PAOX PAPOLB PAPOLG PARD6A PAWR PAX2 PAX3 PAX5 PAX6 PAX7 PAX8 PAXIP1 PBX4 PCBP4 PCCA PCDH10 PCDH20 PCDH9 PCDHAC2 PCDHGA11 PCDHGA6 PCDHGA7 PCDHGB2 PCDHGB6 PCDHGB7 PCDHGC3 PCDHGC4 PCNA PCNX2 PCOLCE2 PCSK1N PCYT1B PDAP1 PDE1B PDIA2 PDIA4 PDP1 PDPN PDRG1 PEBP1 PECAM1 PEMT PER3 PEX11A PEX7 PFAS PFDN2 PHACTR3 PHB1 PHETA1 PHLDA1 PHLPP1 PHOSPHO2 PIAS2 PIAS4 PIF1 PIM2 PIN1 PIP4P2 PIPOX PITX2 PJA1 PJA2 PKD2 PKHD1L1 PKLR PKMYT1 PKNOX2 PLA2G6 PLCD1 PLCG1 PLCG2 PLCH2 PLCXD2 PLEK2 PLEKHA1 PLEKHG6 PLEKHN1 PLEKHO1 PLK1 PLPP4 PLS1 PLXNA3 PMF1 PMM1 PMS1 PNMA1 PNMA8A PNPO POFUT2 POLA1 POLD1 POLE2 POLH POLR2F POLR3G POM121 POMT2 POP4 POP7 POU2F2 POU3F1 POU3F2 POU3F3 POU3F4 POU4F1 POU5F1 PPARA PPARGC1A PPIE PPM1E PPM1G PPP1CC PPP1R11 PPP1R13L PPP1R14A PPP1R1A PPP1R1B PPP1R26 PPP1R35 PPP1R3C PPP1R9A PPP2CA PPP2R2C PPP2R5A PPWD1 PQBP1 PRAF2 PRC1 PRCC PRDM14 PRDM8 PRICKLE1 PRKACA PRKAR1B PRKCB PRKCI PRKCQ PRMT1 PRMT8 PROC PROCA1 PROK2 PRPF31 PRPH PRPS1L1 PRR15L PRR19 PRR22 PRRC2C PRRX2 PRSS16 PRSS21 PRSS50 PRTG PRX PSMA2 PSMB2 PSMB7 PSMC3IP PSME4 PSMG3 PSPN PTEN PTGES3 PTGFRN PTP4A1 PTPN13 PTPN4 PTPRN PTPRZ1 PTRH1 PYCR2 PYGO1 QPCT QRICH1 QSOX2 RAB12 RAB26 RAB37 RAB8B RABGEF1 RAD17 RAD51 RAD51AP1 RAD51C RADIL RALGDS RALY RAN RANBP9 RANGRF RAP1GAP RASD1 RASEF RASGEF1A RASGRP3 RASGRP4 RASL10B RASL12 RBFOX1 RBFOX3 RBM25 RBM27 RBM3 RBM38 RBM8A RBMS1 RBMXL1 RBP4 RBPMS2 RCC1 RELN RFC4 RFX2 RGMA RGS16 RGS20 RGS22 RHCG RHEBL1 RHOA RHOBTB3 RHOU RHPN1 RIBC1 RIC3 RICTOR RIMBP2 RIMKLB RIPK3 RIT1 RMND1 RNASEH2A RND2 RNF11 RNF125 RNF126 RNF208 RNFT2 RO60 ROBO1 ROBO3 RPA2 RPF2 RPL10A RPL14 RPL27A RPL28 RPL3 RPL41 RPLP1 RPP25 RPRML RPS11 RPS18 RPS19 RPS3 RPS9 RPSA RPUSD2 RRM1 RSPH6A RSPH9 RSPO1 RSPO3 RTN1 RUNX1 RUNX1T1 RUVBL2 S100A4 S100A6 SAAL1 SACK1E SACK1G SALL1 SALL4 SAMD14 SAP30 SAT1 SATB1 SCAMP5 SCG3 SCGN SCUBE1 SDC2 SELENBP1 SEMA4A SEMA4B SEMA5B SERBP1 SERF2 SERGEF SERPING1 SERTAD2 SERTAD3 SESN2 SESTD1 SETBP1 SETD7 SEZ6 SEZ6L SF3B4 SFMBT2 SGCA SGMS2 SGO2 SGPP2 SGSM1 SGTA SH2B2 SH2D3C SH3BP2 SHANK1 SHANK2 SHANK3 SHBG SHC3 SHCBP1 SHISA4 SHISA9 SIAH2 SIAH3 SIGMAR1 SIM2 SIX3 SKAP2 SKIL SKOR1 SLBP SLC10A5 SLC12A2 SLC12A5 SLC13A5 SLC16A5 SLC17A7 SLC22A15 SLC22A17 SLC25A21 SLC25A23 SLC25A30 SLC25A35 SLC25A38 SLC25A4 SLC26A4 SLC27A5 SLC29A2 SLC29A4 SLC2A1 SLC30A3 SLC33A1 SLC35E3 SLC35E4 SLC38A2 SLC38A5 SLC39A4 SLC47A1 SLC5A3 SLC6A11 SLC6A9 SLC75A1 SLC7A14 SLC7A2 SLC7A3 SLC8A1 SLC8A2 SLC9A5 SLITRK1 SLITRK2 SLPI SMAD9 SMARCA2 SMARCC1 SMC2 SMC4 SMTNL2 SMYD5 SNAI2 SNCA SNCB SNED1 SNIP1 SNPH SNRNP25 SNRNP70 SNRPD2 SNX22 SNX30 SOCS2 SOCS4 SOCS7 SOX1 SOX12 SOX13 SOX17 SOX2 SOX21 SOX3 SOX6 SOX8 SP2 SP5 SP8 SPACA4 SPAG1 SPAG5 SPATA17 SPATA7 SPATA9 SPESP1 SPIRE1 SPN SPP1 SPRED3 SPRN SRPK2 SRRM3 SRSF2 SRSF3 SST ST8SIA3 ST8SIA4 ST8SIA5 STAR STARD3NL STAT4 STAU2 STEAP1 STEAP2 STIL STIM2 STING1 STK33 STMN1 STMN2 STMN3 STOX1 STX2 SUGP2 SULF1 SULT4A1 SUN2 SUV39H2 SVBP SVIP SYCE2 SYNGR4 SYP SYT11 SYT13 SYT3 SYT7 TACC3 TAF12 TAF13 TAF1B TAF7 TAFA4 TAMALIN TBC1D12 TBC1D20 TBC1D8B TBPL1 TBX15 TBX20 TBX4 TBX5 TBXT TCEAL8 TCF19 TCF3 TCFL5 TCHP TDRD1 TDRD5 TEAD1 TEAD2 TEAD3 TEKT2 TENT5C TEX14 TFAM TFF2 TFRC TGFA TGFB2 TGIF1 TGIF2 THAP1 THBS3 THOC6 THOP1 THPO THSD7A TIMCC TIMELESS TIMM50 TLE1 TLK1 TLL1 TM4SF1 TM7SF3 TMCC1 TMEFF1 TMEFF2 TMEM101 TMEM119 TMEM132D TMEM145 TMEM150A TMEM151A TMEM151B TMEM163 TMEM179 TMEM190 TMEM231 TMEM25 TMEM270 TMEM38B TMEM40 TMEM60 TMEM63C TMEM97 TMIE TMOD2 TMOD3 TMPRSS2 TMX4 TNF TNFRSF12A TNFRSF13B TNFRSF19 TOGARAM1 TOMM34 TONSL TOP1 TOPBP1 TPH1 TPM1 TPRN TPTE TPX2 TRAIP TRAPPC4 TREH TRH TRIB3 TRIM10 TRIM16 TRIM24 TRIM27 TRIM59 TRIM62 TRIM66 TRIM71 TRIP6 TROAP TSEN34 TSN TSPAN12 TSPAN17 TSPAN6 TSSK6 TTC16 TTC24 TTC4 TTLL5 TTLL6 TTLL7 TUB TUBA1A TUBB2A TUBB2B TUBB4A TUBD1 TULP2 TWIST1 TXLNG TXNRD1 TYMP TYMS U2AF2 UBAC1 UBC UBE2C UBE2J1 UBE2S UBR5 UBTD2 UBTF UBXN10 UBXN11 UBXN6 UCP2 UGGT2 UHRF1 UMPS UNC5A UNC5C UNG USP13 USP28 USP44 UST UTP14A UTP15 UTS2R VANGL2 VARS2 VAT1 VAT1L VAX1 VGF VPS45 VSIG8 VSTM2L WBP11 WBP2 WDR12 WDR26 WDR31 WDR55 WDR62 WFDC1 WFIKKN2 WNT3 WNT6 WNT7B WNT9A WT1 WTAP WWTR1 XK XKR6 XKR7 XPOT XRCC1 XRCC5 XRCC6 YARS1 YARS2 YBX2 YIF1B YPEL4 YWHAE YWHAG YWHAQ ZAN ZBTB11 ZBTB3 ZBTB45 ZBTB7A ZC3H14 ZC3HC1 ZCCHC14 ZCCHC3 ZCCHC8 ZDBF2 ZDHHC11 ZDHHC5 ZEB2 ZFAND1 ZFHX4 ZFP37 ZFP41 ZFP57 ZFR ZFYVE28 ZG16 ZIC1 ZIC2 ZIC3 ZIC4 ZIC5 ZKSCAN2 ZKSCAN5 ZMAT2 ZMAT4 ZNF205 ZNF23 ZNF35 ZNF428 ZNG1A ZP3 ZSCAN10 ZSCAN2

Column: 41598_2018_35587_MOESM4_ESM.xlsx-Gene_list-ABR
Caption: in mouse inner ear development, and hearing impairment or deafness (Fig. 2c,d; Supplementary Table **S3**)  Supplementary Table S3
Genes (356): ACAN ACTB ACTG1 ADCY1 ADGRV1 ADIPOQ ALG10B ALMS1 AP3D1 APAF1 AQP4 ARSA ATF2 ATG4B ATOH1 ATP2B2 ATP6V0A4 ATP6V1B1 ATP8B1 AXIN1 BARHL1 BBS1 BBS4 BCL2 BCR BCS1L BDNF BDP1 BLOC1S5 BLOC1S6 BMP4 BSN BSND CABP2 CACNA1D CACNB2 CACNG2 CAMLG CASP3 CATSPER2 CCDC50 CDC42 CDH23 CDKN1B CDKN2D CEACAM16 CELSR1 CGA CHD7 CHRNA9 CHRNB2 CIB2 CISD2 CKB CLCC1 CLDN11 CLDN14 CLDN9 CLIC5 CLNS1A CLPP CLRN1 COCH COL11A1 COL11A2 COL1A1 COL2A1 COL4A3 COL4A4 COL4A5 COL4A6 COL9A1 COL9A2 COL9A3 CPLX1 CRYM CS DDB2 DDR1 DIAPH1 DIAPH3 DIO2 DIO3 DLX1 DLX5 DMD DSPP DUOX2 DVL1 DVL2 DVL3 EDN3 EDNRB EFNB2 ELMOD1 ELMOD3 EMX2 EPHA4 EPHB1 EPHB2 EPHB3 EPS8 EPS8L2 ERBB4 ERCC1 ERCC2 ERCC3 ERCC4 ERCC5 ESPN ESR2 ESRRB EYA1 EYA4 FAS FBXO11 FBXO2 FGF20 FGF3 FGFR1 FGFR2 FGFR3 FIGN FOXG1 FOXI1 FOXO3 FSCN2 FZD3 FZD4 FZD6 GATA2 GATA3 GBX2 GFI1 GIPC3 GJA1 GJB1 GJB2 GJB3 GJB4 GJB6 GJC3 GPSM2 GPX1 GRHL2 GRID1 GRXCR1 GRXCR2 GSDME GSTM1 GSTP1 GSTT1 GUSB HAL HARS2 HES1 HES5 HGF HMX2 HMX3 HOMER2 HOXA1 HOXA2 HOXB1 HSD17B4 IFT88 IGF1 IRS1 IRS2 ISL1 ITGA8 JAG1 JAG2 KARS1 KCNE1 KCNJ10 KCNMA1 KCNQ1 KCNQ4 KIF3A KIT LAMA2 LARGE1 LARS2 LFNG LHFPL5 LHX3 LMO4 LMX1A LOXHD1 LRIG1 LRIG2 LRIG3 LRP2 MAFB MAP1A MARVELD2 MBP MCOLN3 MECOM MIF MITF MKKS MOS MPV17 MSRB3 MTAP MYH14 MYH9 MYO15A MYO1A MYO1C MYO1F MYO3A MYO6 MYO7A NAV2 NDP NECTIN1 NECTIN3 NEU1 NEUROD1 NF1 NFKB1 NGFR NOG NOTCH1 NOX3 NOXO1 NR2F1 NR4A3 NTF3 NTN1 NTRK2 NTRK3 OC90 OTOA OTOF OTOG OTOGL OTOP1 OTOR OTOS OTX1 OTX2 OXGR1 P2RX2 P3H1 PAX2 PAX3 PAX8 PCDH15 PDZD7 PHEX PKD1 PMP22 PNOC PNPT1 POLH POLR1C POLR1D POU1F1 POU3F4 POU4F1 POU4F3 PROP1 PRPS1 PRRX1 PRRX2 PSAP PTEN PTK7 PTPRQ QKI RARA RARB RARG RBPJ RDX RET RPL38 S1PR2 SALL1 SCARB2 SCRIB SEMA3E SERPINB6 SFMBT2 SFSWAP SIX1 SIX5 SLC12A2 SLC12A6 SLC12A7 SLC17A3 SLC17A8 SLC19A2 SLC1A3 SLC26A4 SLC26A5 SLC30A4 SLC4A11 SLC4A7 SMPX SMS SNAI2 SOBP SOD1 SOX10 SOX2 SOX9 SPRY2 SPTBN4 SRRM4 ST3GAL5 STRC SUN1 SYNE4 TBC1D24 TBCE TBL1X TBX1 TBX10 TBX15 TBX18 TCOF1 TECTA TGFA TGFB2 THRA THRB TIMM8A TJP2 TMC1 TMIE TMPRSS3 TMPRSS5 TNC TNF TNFRSF11B TPO TPRN TRIOBP TRPV4 TSHR TSPEAR TUB UCN USH1C USH2A VANGL2 WFS1 WHRN XPA XPC ZEB1
